Paper: PMC8446314
Source: Rummagene, which extracts columns of genes from supplementary tables. Genes are given as human symbols even where the study used another organism, and not in the table's order.

Column: v1.xml-Table_4-Gene
Genes (13): MAGED2, MAGEE1, TENT5D, FAAH2, COL4A6, ZFP92, MAGEB3, PCSK1N, MED12, GABRE, SHROOM2, ZCCHC18, MTMR8

Column: v1.xml-Table_5-Gene
Genes (17): PPM1D, PRRX1, TG, ITPKB, POLE2, FAHD1, BSN, HIPK1, PKDREJ, TUBGCP3, KMT2D, ARHGAP36, SLC22A24, C7, MAP3K20, ACTB, KRT33A
